Paper: PMC9701194
Gene lists read by software from the paper's tables and supplementary files (Rummagene). Names were converted to human gene symbols, whatever the organism studied; row order is not kept.

Column: 42003_2022_4258_MOESM2_ESM.pdf-1-Locus
Caption: and the divergences lie mainly in the C-terminal PAM-interacting domain (PID) (Fig. 1a and **S1**)  Supplementary information
Genes (6): DYRK1A, EMX1, FANCF, POR, PPP1R12C, RNF2
